Source: Rummagene, which extracts columns of genes from supplementary tables. Genes are given as human symbols even where the study used another organism, and not in the table's order.

Genes (383): ABCC4, ACOT2, ACTR3B, AFMID, AGMAT, AICDA, AIFM1, AK4, ALPK2, ALYREF, ANP32A, APP, ARHGAP24, ARHGEF12, ARID4B, ARL17B, ARMCX2, ARMCX3, ASB3, ATAD3B, ATP5MC2, ATP6V1G2, ATP8B2, ATXN10, B9D1, BAD, BAHD1, BAIAP2L1, BASP1, BBLN, BBS10, BCAS2, BCL2L1, BEND3, BEX2, BEX3, BIK, BLK, BNIP3L, BRSK1, BSPRY, BTBD3, BZW2, C15orf40, C17orf58, C1orf198, C1orf54, C1orf74, CAMK1D, CAMP, CASD1, CASP7, CCL22, CCL4L1, CCM2, CCNDBP1, CD226, CD40, CDC14B, CDC25A, CDC42, CEACAM1, CEP162, CETP, CHMP3, CIBAR1, CLEC4E, CMBL, CMTM3, CMTM6, COA1, COQ6, CREB5, CRYL1, CSTPP1, CTBP2, CTSO, CTTN, CXCL10, CYB5R2, DACT3, DALRD3, DBN1, DBNDD1, DENND5A, DHODH, DHX32, DISP1, DMKN, DNAAF19, DNAJC2, DPP7, DSC3, DSG2, DTX1, DTX3L, DUSP14, ECE2, EEF1B2, ELL3, ENDOG, ENTPD1, EOLA2, EPB41, ERCC1, ERO1B, ETV5, EVI5L, EXOC6, FAM167A, FAM171A1, FAM241A, FAM81A, FAM86B1, FARP1, FBXO10, FBXO30, FDXACB1, FHIT, FOXO3, FRMD4A, FSTL3, GABARAPL2, GALNT11, GAMT, GATD3, GBE1, GBP4, GCSAM, GET3, GFM2, GGTLC1, GIMAP5, GLIPR2, GNL3L, GOLM1, GPR15, GPR55, GRAP, GSDMA, GTF2H1, GTF3C4, HAT1, HFE, HLA-DOB, HLA-DRB3, HNRNPA1, HNRNPLL, HSD17B11, HSPD1, HSPE1, ICMT, ID3, IFNLR1, IFT56, IFT81, IGF2BP3, IGSF3, IL16, IL23A, IMMP2L, IQCK, IRF2BP2, IRF7, ITPA, JADE3, JARID2, KCND2, KIAA0513, KLLN, L3MBTL4, LACC1, LARGE1, LGALS9B, LOXL3, LRFN4, LRG1, LRRC61, LRRC8B, LRTOMT, LSAMP, MAD2L1BP, MAGED2, MAGEE1, MAGEF1, MAL, MAMSTR, MAP2K6, MAP3K7, MATK, MATR3, MBLAC2, MBTPS2, MCMBP, MCRS1, MFSD2A, MRRF, MSRA, MYH10, MYL5, NANOS3, NAPSA, NAT1, NBPF9, NCBP2, NDUFC2, NEMP2, NFIL3, NIT1, NME1-NME2, NPEPPS, NRIP1, NSF, NSL1, NUP62CL, OMA1, OXLD1, P4HA2, PAQR8, PCGF6, PDCD6IP, PEG10, PGAM1, PGBD2, PHC1, PHF23, PHKA1, PHOSPHO2, PHYH, PI15, PIEZO2, PIN4, PLA2G4C, PLAAT2, PLAAT3, PLBD2, PLD6, PLEKHF2, PLLP, PNMA1, PNPLA8, PNPO, PNRC2, POLD2, POLR2K, POTEE, PPID, PPIL3, PPM1E, PPM1G, PRDM11, PRICKLE2, PRIM2, PRKCE, PRMT2, PRMT6, PRR5, PRXL2C, PSMC6, PTK2, RAB33B, RAB40B, RAD51B, RANGRF, RAP1GAP, RASGRP1, RBM15B, RGL1, RGPD8, RHOF, RNASE4, RNF125, RNF32, RNF6, RNFT2, RPL14, RPL8, RPP25L, RPS23, RRM2B, RRP7A, RTL6, S100A11, SALL2, SCAND3, SCIMP, SDR42E1, SERTAD3, SFXN2, SGCE, SIT1, SLC25A26, SLC29A4, SLC35F6, SLC6A4, SLC8A3, SLF1, SMIM14, SMN1, SMN2, SNN, SNRPD3, SNX15, SOCS1, SOCS2, SPACA6, SPAST, SPATC1L, SPC25, SPECC1, SPG21, SPIB, SPIN3, SPRED1, SPTSSA, SREK1, SRXN1, ST3GAL1, ST7, STEEP1, STN1, SUMO1, SYN1, TAF8, TCP1, TCTN1, TDP2, TGM5, THOC3, TIMM22, TIPE2, TLCD1, TLCD5, TMEM147, TMEM150A, TMEM164, TMT1A, TNFSF4, TRAF1, TRAPPC2L, TRO, TRUB1, TSPAN4, TTLL1, TUBA3D, TUBB2A, TUBB2B, TVP23C, TWSG1, UGT2B11, UGT2B17, UNC5C, USP51, UXT, VASH2, VPS35L, VPS50, WDR89, WIPI2, WRAP53, WSB2, YIPF2, YWHAG, ZFAND6, ZFP30, ZFP82, ZNF181, ZNF232, ZNF250, ZNF254, ZNF260, ZNF304, ZNF362, ZNF555, ZNF583, ZNF606, ZNF616, ZNF658, ZNF679, ZNF81, ZSCAN18, ZSCAN2, ZSCAN5A
Column: DataSheet_1.csv--DR-Down
Caption: First of all, we searched for overlapping differential genes of three diseases ( **sTable 1**)  Click here for additional data file

Genes (887): A2M, AAGAB, ABHD2, ABI1, ACKR4, ACOT9, ACSL4, ACTB, ACTG1, ACTL6A, ACTN1, ACTR1A, ACTR2, ACTR3, ADAM10, ADAM17, ADAMTS5, ADCK2, ADCY7, ADGRE5, ADGRG6, ADH1B, ADRB2, AEBP1, AGA, AGPS, AGR2, AHNAK, AHR, AIDA, AKAP12, AKR1B1, ALDH18A1, ALDH1A3, ALG9, ALMS1, AMMECR1, ANOS1, ANXA1, ANXA2, ANXA3, ANXA4, ANXA5, ANXA7, AP1S2, AP2A2, AP2B1, AP2M1, APAF1, APMAP, APOBEC3A_B, APOBEC3B, APOL1, ARAP2, ARCN1, AREL1, ARHGAP26, ARHGAP29, ARHGEF6, ARL6IP5, ARNT, ARPC2, ARPC3, ARPC5, ARSJ, ASCC3, ASNS, ATF7IP, ATG12, ATIC, ATM, ATP2B4, ATRX, AXL, AZIN1, B2M, B4GALT5, BAZ1A, BBX, BCL10, BCLAF1, BHLHE41, BICC1, BICD1, BIRC3, BLVRA, BRD3, BRD7, BTN2A1, BTN3A2, BTN3A3, BUB3, C1GALT1C1, C1QTNF3, C1R, C1RL, C1S, C1orf216, C2CD2, C2orf68, CACNB3, CALCOCO2, CAND1, CAP1, CAPN6, CAPZA1, CASP3, CASP4, CASP8, CASP8AP2, CAST, CAV1, CAV2, CAVIN1, CCL2, CCL20, CCN1, CCNB1, CCND2, CCR7, CCT5, CCZ1B, CD1D, CD2, CD24, CD44, CD59, CD63, CD81, CD9, CDC123, CDC20, CDC27, CDC7, CDCP1, CDH11, CDH6, CELF2, CEMIP2, CEP350, CEP57, CFHR1, CFLAR, CHD4, CHN1, CHST15, CKAP2, CKAP4, CKLF-CMTM1, CKS1B, CLEC10A, CLIC2, CLNS1A, CLU, CNOT8, COG5, COL15A1, COL1A2, COL3A1, COL4A1, COL4A2, COL5A2, COL6A2, COL8A2, COMP, COMT, CPA3, CPNE1, CPSF6, CRELD2, CRIP1, CRISPLD2, CRLF3, CSGALNACT1, CSGALNACT2, CSNK1A1, CSNK2A1, CST6, CSTF3, CTSK, CXCL1, CXCL6, CXCL8, CXCL9, CXCR6, CYB5R4, CYFIP1, CYLD, DCK, DCLK1, DCN, DCTD, DDOST, DDX60, DENND2B, DEPP1, DERL1, DFFB, DHCR24, DHRS9, DICER1, DIRAS2, DKK3, DLG5, DNAJC10, DNAJC9, DNMT1, DOCK10, DOCK9, DOK5, DPY19L1, DPYSL2, DSE, DTL, DUSP12, DYNC1H1, DYRK2, EAPP, ECPAS, ECT2, EDNRA, EDNRB, EED, EFEMP1, EFHC1, EFL1, EFNA4, EFNB2, EHD4, EIF3B, EIF3D, EIF3J, EIF4A3, EIF4H, ELAVL1, ELF1, ELK3, ELMO2, ELOVL6, EML1, ENC1, ENO1, ENOX2, EP400, EPB41L2, ESYT1, ETV1, EVI5, EVL, EXOSC8, EXT1, EXT2, EZH2, FADS3, FAIM, FAM110B, FAM50A, FANCF, FANCL, FAS, FBN1, FBXO5, FCER1A, FCGR3B, FCHSD2, FCN1, FJX1, FLI1, FLII, FLNA, FLOT2, FLRT3, FMO3, FN1, FNBP1, FNTA, FRYL, FRZB, FSTL1, FUT4, FZD1, FZD2, FZD6, FZD7, GAB2, GABRP, GALNT1, GALNT2, GALNT7, GBP1, GBP2, GCNT3, GDI2, GGNBP2, GINS1, GMDS, GNB1, GNPTAB, GOLGA3, GORASP2, GPC4, GPM6B, GPR18, GSPT1, GSPT2, GTF2E1, GTF2E2, GTF3C3, GTPBP4, GUCY1A1, GUCY1B1, GYG1, HABP2, HARS2, HCAR3, HDAC9, HEATR1, HELLS, HEXB, HGF, HIKESHI, HLA-DQA1, HLA-E, HLA-G, HMGB3, HMGN4, HMGXB4, HNRNPA3, HNRNPAB, HNRNPK, HOXA1, HPGDS, HRH1, HS2ST1, HS3ST1, HSF2, HSP90AB1, HSPA5, HTATIP2, IDO1, IER5, IFI30, IFI35, IFI44, IFI44L, IFIT5, IFITM2, IFITM3, IFT52, IGFBP6, IKBKB, IL13RA1, IL15, IL1R1, IL33, ILF2, ILF3, IMPDH2, INHBA, INPP1, INTS7, INTS8, INTS9, IP6K2, IQGAP1, IRF2, IRF9, ISG20, ITGA2, ITGAV, ITGB3, ITM2C, JAK1, KANK2, KARS1, KBTBD4, KCTD5, KDELR2, KDELR3, KDM5A, KDM5B, KIAA0930, KIF11, KIF20A, KIF2A, KLC1, KLHL24, KLRB1, KMT2A, KRIT1, KRT19, KRT7, KRT8, LAMA3, LAMA4, LAMA5, LAMB1, LAMC1, LAMC2, LAMP2, LAPTM4A, LAPTM4B, LASP1, LAT, LDLRAD4, LDLRAP1, LHFPL6, LIMA1, LMNB2, LOXL1, LPCAT1, LPGAT1, LRIG1, LRRC42, LRRFIP1, LTF, LY75, LY75-CD302, LYPD1, LYZ, LZTS1, M6PR, MACF1, MAD2L1, MALT1, MAN1B1, MANSC1, MAP2K4, MAP3K7CL, MAP4K4, MAP4K5, MAP7D3, MAPKAPK5, MARCKSL1, MBTPS1, MCM3, MCM6, MCM7, ME1, MEAK7, MED17, MEF2C, METAP2, MEX3C, MFAP1, MGAT2, MGAT4B, MGP, MICAL1, MICALL1, MICALL2, MICB, MID1, MKRN1, MMD, MNDA, MNS1, MORF4L1, MOXD1, MPHOSPH8, MPZL2, MSANTD3-TMEFF1, MSH2, MSH6, MSL1, MSN, MTCL1, MTF2, MTHFD2, MTMR3, MTREX, MX1, MYC, MYD88, MYDGF, MYL12A, MYL12B, MYLIP, MYO1D, MYOF, MYRF, NAA15, NAA40, NADK, NASP, NBN, NBPF20, NCK1, NCOA3, NDC80, NDN, NDUFC2-KCTD14, NECAP2, NEU1, NF2, NFE2L3, NFIB, NFKBIE, NID1, NID2, NINJ2, NLGN4X, NLRP3, NMI, NMT2, NOL12, NONO, NOTCH2, NR1D2, NR2C1, NR3C1, NRBF2, NRP1, NSMAF, NT5DC2, NT5E, NUCLEOLIN, NUP155, NUP214, NUP37, NUP85, NUP93, NXN, OAS1, OBI1, OBSL1, OGFRL1, ORAI2, OXR1, P2RX4, P2RY13, P2RY14, PAIP1, PAK2, PALB2, PANX1, PAPPA2, PAPSS1, PARP8, PARVA, PAXIP1, PCGF3, PDGFD, PDGFRA, PDIA3, PDIA4, PDIA6, PDLIM1, PEA15, PEDS1-UBE2V1, PELO, PF4V1, PFKP, PFN1, PGD, PGK1, PGM3, PHF2, PHF20, PHTF1, PI4K2A, PIAS1, PIBF1, PIEZO1, PIGC, PIK3R3, PIP4K2A, PJA1, PLA2G4A, PLEKHO1, PLK2, PLP2, PLPP2, PLSCR1, PNMA2, POGLUT2, POLE3, POLR3C, PPIC, PPIE, PPIP5K1, PPL, PPP1R3C, PPP2R3C, PPP2R5C, PPT1, PRC1, PRCC, PRDM10, PREP, PRKD2, PRKD3, PRKDC, PRKRA, PRKX, PROCR, PROM1, PRR5-ARHGAP8, PRRC1, PRRC2C, PRSS23, PSAP, PSD3, PSMA1, PSMA4, PSMB9, PSMC2, PSTPIP2, PTBP3, PTEN, PTP4A2, PTPMT1, PTPRF, PTPRN2, PUDP, PUS7, PWP1, PXDN, PYGL, QPCT, QRICH1, QTRT2, R3HDM4, RAB11A, RAB31, RAB38, RAB3GAP1, RAB5B, RABGAP1L, RABL2A, RAD17, RAD51AP1, RAE1, RAI2, RALY, RAN, RAPGEF5, RAPGEF6, RARRES1, RASSF2, RB1, RBBP4, RBM12, RBM5, RBMS1, RCN1, RECK, RECQL, REG1A, RESF1, RFTN1, RFX5, RGS4, RHOA, RIGI, RND3, RNF130, RNF34, RNPEP, RPA1, RPA2, RPAP3, RPLP0, RPS3, RPS6KA2, RPS6KA3, RPS6KC1, RRN3, RTN1, RTN3, RTP4, RUNX1T1, RWDD2A, S100A4, SACS, SAE1, SAMD4A, SAMHD1, SART3, SASH1, SAYSD1, SCARF1, SCRN1, SDC3, SEC11A, SEC24C, SEC24D, SEL1L2, SELENOT, SELL, SERBP1, SERPINA3, SERPINF1, SERPING1, SERPINH1, SETD5, SETX, SFRP1, SGPL1, SHTN1, SKAP2, SKIC8, SKP2, SLAMF1, SLC1A4, SLC24A3, SLC25A37, SLC26A2, SLC27A3, SLC2A10, SLC35E2B, SLC35F2, SLC35G2, SLC4A5, SLCO3A1, SLFN12, SLPI, SMAD1, SMAD2, SMARCA5, SMARCC1, SMARCE1, SMC3, SMCHD1, SMYD2, SNAP25, SNF8, SNW1, SOCS5, SOX4, SP100, SP110, SP140L, SPAG1, SPATS2, SPDL1, SPOP, SPRY1, SPTLC2, SRGN, SRP54, SRP72, SRPK2, SRR, SRSF4, SSH1, SSPN, SSR1, STAT1, STK38, STK39, STS, STT3A, SULF1, SUPT16H, SWAP70, TAC1, TAF1A, TAGLN2, TANK, TAP1, TASOR, TASOR2, TBC1D2B, TBCB, TBL1X, TDO2, TFPI2, TGFB2, TGFBR2, TGM2, THBS1, THBS2, THYN1, TIMM17A, TIMP1, TINF2, TJP1, TKT, TLCD3A, TLR3, TM9SF2, TMEM123, TMEM185B, TMEM243, TMEM248, TMEM35B, TMEM45A, TMEM50A, TMEM87A, TMPRSS4, TMSB4X, TNFAIP6, TNFAIP8, TNFRSF11B, TNFRSF17, TNIK, TNPO3, TOP2A, TPBG, TPR, TRAF3, TRAF3IP2, TRAFD1, TRAM1, TRAM2, TRIL, TRIM16, TRIM22, TRIM27, TRIM38, TRIM5, TRIM6-TRIM34, TRIP12, TRRAP, TSPAN1, TSPAN13, TSPAN3, TSR1, TTBK2, TTC39A, TTF1, TTF2, TUBA1A, TUBA1B, TUBA1C, TUBB, TUG1, TUSC3, TXLNA, TXNDC15, TXNIP, U2AF1, UBD, UBE2J1, UBE2L6, UFD1, UPP1, URI1, USO1, USP22, UTP14A, UTP25, VCAN, VCP, VIM, VIPAS39, VLDLR, VOPP1, VTCN1, VWA5A, WARS1, WASF2, WDR19, WFDC2, WIPF1, WIPI1, WNT2B, WNT5A, XBP1, XPNPEP1, XRCC5, XYLT1, YEATS2, YLPM1, YWHAB, YWHAH, ZBTB1, ZCCHC10, ZCCHC24, ZEB2, ZMAT3, ZNF107, ZNF146, ZNF148, ZNF200, ZNF207, ZNF217, ZNF22, ZNF227, ZNF264, ZNF3, ZNF318, ZNF532, ZNF623, ZNF813, ZW10
Column: DataSheet_1.csv--DN-Up
Caption: First of all, we searched for overlapping differential genes of three diseases ( **sTable 1**)  Click here for additional data file

Genes (415): ABCA1, ABRACL, ACE, ACP5, ACVRL1, ADAM8, ADAMDEC1, ADAP2, ADCY4, ADGRA2, ADM5, ADORA3, ADRA2A, ADTRP, AFAP1L1, AMPD3, ANGPTL4, ANKRD28, ANPEP, APBB1IP, APOC1, APOE, APOL6, AQP9, ARHGAP18, ARHGAP30, ARHGAP45, ARHGAP9, ARL4A, ARRB2, ASAP1, ATG16L2, ATP5F1E, BCAT1, BCL2L11, BID, BIN2, BTK, C1QC, C1orf162, C2, C5AR1, CA12, CALHM6, CARD16, CARD6, CCL18, CCL21, CCL23, CCL3, CCL4, CCL8, CCM2L, CCNB2, CCR1, CCRL2, CD163L1, CD180, CD300A, CD37, CD4, CD68, CD80, CD93, CDH5, CDK1, CDKN3, CEBPA, CEMIP, CENPU, CFI, CHI3L1, CIAO2A, CIMAP1B, CKS2, CLEC11A, CLEC1A, CLEC5A, CLIC5, CLIC6, CLN8, CLSTN2, CMIP, CNDP2, COLEC12, COMMD9, COXFA4L3, CP, CPM, CPXM1, CR1, CSK, CSRNP3, CTSB, CTSC, CTSH, CTSL, CTSZ, CXCL14, CXCL16, CXCL2, CXCL3, CYBA, CYRIB, CYTH1, CYYR1, DAB2, DBI, DDX60L, DENND2D, DEPTOR, DISC1, DNMBP, DOCK8, DOK3, DPEP2, DUSP10, DUSP23, ECM1, ECSCR, EDN1, EFHD2, EFNA1, EMB, EMILIN2, EPB41L3, F13A1, FAM167B, FAM20A, FAM43A, FAP, FAR2, FBP1, FCGBP, FCGR1A, FCGR2C, FCGRT, FERMT3, FGD2, FGD3, FGD5, FOLR2, FPR3, FSCN1, FXYD5, FXYD6, GALNT6, GAS2L3, GIMAP1, GIMAP6, GIMAP7, GK, GLA, GLMP, GLRX, GM2A, GNA15, GPR137B, GPR146, GPR34, GPSM3, GTF3A, HCST, HHEX, HILPDA, HK2, HK3, HP, HS3ST2, HSD3B7, HSPA6, HSPBAP1, ICAM2, IFI27, IFITM1, IGFBP4, IGH, IGLL5, IGSF21, IKBIP, IKZF1, IL17RA, IL18BP, IL2RG, IL4I1, IQGAP2, IRAG2, IRAK1, ITGAL, ITGAX, JAK3, KCNAB2, KCNE3, KCNJ15, KCNJ5, KCNT2, KMO, KYNU, LACTB, LAIR1, LAT2, LCP1, LFNG, LGALS3, LGALS9, LGMN, LHFPL2, LHX6, LILRA6, LILRB1, LILRB2, LILRB3, LILRB4, LILRB5, LIPA, LMO2, LRATD2, LRRC25, LXN, LYST, MAF, MAN2B1, MAP3K1, MAP3K11, MAP3K8, MARCO, MET, MFNG, MFSD1, MGAT4A, MKNK1, MLIP, MLPH, MMP12, MMP9, MMRN1, MPEG1, MPP1, MRTFB, MS4A14, MS4A7, MT1F, MXRA5, MYCBP2, MYO1F, MYO1G, MYO5A, MZB1, NABP1, NAGPA, NCF4, NCKAP1L, NCOR2, NEK6, NEURL1B, NFKBIA, NICOL1, NLRC5, NOD2, NPL, NR1H3, NRP2, NRROS, NTAN1, NUDT14, NUSAP1, OLFML2B, OPN3, ORAI1, OSBPL3, OSMR, P2RX7, P2RY8, PAG1, PALMD, PAPSS2, PARP12, PARP9, PARVB, PARVG, PCDH17, PDE2A, PDGFB, PIK3CG, PIK3R2, PIK3R5, PILRA, PIM3, PLA2G15, PLA2G2A, PLA2G7, PLAUR, PLCG2, PLCXD3, PLD3, PLEKHO2, PLVAP, PLXNC1, PLXND1, PNKD, PODXL, PPIF, PRAG1, PRCP, PRR11, PRXL2B, PTAFR, PTPN2, PTPN6, PTPRJ, PTRHD1, PTTG1, RAB20, RALA, RALGDS, RAMP3, RASAL3, RASGRP3, RASSF4, RBM47, RCSD1, REL, RGS19, RHBDF2, RHOH, RNF144B, RNF213, ROBO4, RPS6KA1, RREB1, RUNX1, SASH3, SCARB1, SCIN, SEC14L1, SECTM1, SELP, SEMA4B, SERPINA1, SFMBT2, SGK1, SH2D3C, SH3KBP1, SH3TC1, SHANK3, SHE, SIGLEC1, SLAMF7, SLC11A1, SLC11A2, SLC15A3, SLC16A10, SLC16A6, SLC18B1, SLC1A3, SLC2A5, SLC31A2, SLC43A3, SLC67A1, SLC7A7, SLC9A9, SMAP2, SMPDL3A, SNCA, SNED1, SNX10, SNX20, SPNS2, SPOCD1, SPRING1, ST8SIA4, STEAP1, STXBP2, SULF2, SVEP1, TACC3, TAGAP, TBC1D2, TBXAS1, TCN2, TFEC, THSD7A, TIAM1, TIE1, TIPE1, TLR5, TLR8, TM6SF1, TMC6, TMC8, TMEM119, TMEM176A, TMEM176B, TMEM273, TMEM51, TMT1B, TNFAIP3, TNFSF13, TNFSF13B, TPP1, TREM1, TREM2, TRIM14, TYMP, TYMS, UAP1L1, VAMP8, VAV3, VMO1, VNN1, WDFY4, ZNF366, ZNF385A, ZNF521, ZWINT
Column: DataSheet_1.csv--AS-Up
Caption: First of all, we searched for overlapping differential genes of three diseases ( **sTable 1**)  Click here for additional data file

Genes (727): AAMDC, ABCA2, ABCB9, ABCD1, ABHD14A, ABO, ACACB, ACAP1, ACBD4, ACHE, ACOT11, ACSBG2, ACTMAP, ADAM30, ADAP1, ADCY1, ADCY8, ADGRD2, ADGRL3, ADM2, AFF1, AFP, AGFG2, AGPAT3, AGRN, AGXT, AKAP3, ALDH1A2, ALDH3B1, ALDOB, ALLC, ALOX15B, ALPI, ALS2CL, AMACR, AMN, AMT, ANAPC15, ANXA9, AOC1, AP1S1, APLP1, APOA1, APOC3, APOD, APOH, APOL2, APOLD1, ARC, ARF3, ARFRP1, ARG2, ARHGAP33, ARID1A, ARID3B, ARL4D, ARPC4-TTLL3, ARR3, ARSF, ASB9, ATAT1, ATF6B, ATF7, ATG13, ATOX1, ATP1B2, ATP2A3, ATP2C2, ATP5MC1, ATP5PO, ATXN2L, ATXN7L1, AVP, AVPI1, B4GALT7, B4GAT1, BAIAP2, BAIAP3, BAZ1B, BCAM, BCAN, BCKDHA, BCL2, BDKRB1, BDKRB2, BEST1, BEST2, BHLHE40, BMP3, BMP7, BMP8A, BPY2, BRME1, BTD, BTNL2, BTNL8, C11orf16, C11orf71, C1GALT1, C1orf105, C2orf72, C3orf18, C6orf15, CA9, CABP1, CACNA1G, CACNA1I, CACNB4, CADM3, CALML3, CALR, CAMK1G, CASP9, CATSPERZ, CBX8, CCDC186, CCKAR, CCSER2, CD22, CD320, CDA, CDC25C, CDC42BPA, CDH15, CDH18, CDHR5, CDK16, CDK18, CDKL2, CDX2, CEL, CELF3, CENPS-CORT, CES2, CES3, CFAP410, CGA, CGB1, CHRM5, CHRNA3, CHST8, CIDEB, CLCA1, CLDN6, CLDN8, CLPTM1, CMC2, CNNM2, COBLL1, COL11A2, COPS6, COPZ2, COX7A1, CPNE6, CREB3L1, CREM, CRHR2, CRMP1, CROCC, CRYBB3, CSPP1, CTDSP1, CTF1, CTNS, CYP11B2, CYP27B1, CYP2A13, CYP3A4, CYP3A7-CYP3A51P, CYP46A1, CYP4A11, CYP4F12, DARS2, DCXR, DDIT3, DDX25, DDX6, DECR2, DEFB1, DENND1C, DIAPH1, DKKL1, DLEC1, DLGAP2, DLST, DLX2, DMTN, DMWD, DNAH3, DNAJB12, DNM2, DNMT3L, DNPH1, DOK4, DSCAM, DUS1L, DUSP26, DUSP9, DXO, EBP, EDA, EDDM3A, EFCC1, EFNA2, EGF, EGFL8, EGFR, EIF5, ELK1, ELL2, EMD, ENO3, ENOSF1, ENTPD5, EPB41L4A, EPN1, EPN3, EPO, EPS15L1, ERAL1, ERF, ERVMER34-1, ESM1, ESPL1, ETNPPL, ETV4, EVX1, F11, F2, FAM110D, FAM149A, FAM153A, FAM184A, FAM234B, FAM3A, FAM47E-STBD1, FBLN1, FBXO9, FCN2, FEV, FGF9, FGFR3, FKBP5, FKBP8, FMO5, FOLR3, FOXA2, FOXD4L1, FOXH1, FOXO4, FPGT-TNNI3K, FRMD1, FURIN, FUT3, FUZ, FXR1, FXR2, FZD5, G6PC1, GABRB1, GAD1, GADD45B, GADD45G, GALNT8, GAP43, GAS2L1, GCAT, GGA2, GGTLC2, GHR, GIPC1, GJB4, GJD2, GLI1, GLI3, GLP1R, GML, GNA12, GNA13, GNAO1, GNAQ, GNB5, GNG4, GNG7, GP2, GPC5, GPER1, GPR12, GPR135, GPR162, GPR3, GPR52, GPT, GRAMD1B, GREB1L, GRIK5, GRIN2A, GRIP2, GRM1, GRPEL1, GSTM1, GSTM2, GTF3C1, GUCA2A, GUF1, GYPA, H2AX, H2BC5, H6PD, HAAO, HAPLN2, HAUS5, HDAC6, HDAC7, HDDC2, HEY1, HGH1, HIF3A, HIGD1B, HMOX2, HMX1, HOOK2, HOXB13, HOXC8, HPSE2, HRG, HROB, HSD11B2, HSD17B1, HSD17B14, HSF1, HSF4, HSPB6, HTR1B, HTR5A, HYAL1, IDUA, IFNA13, IGFALS, IL11, INHA, INO80B, INPP5J, INS, INS-IGF2, IPO13, IQCC, IQSEC2, ISCA1, ITIH2, ITPKC, IVD, IVL, KATNB1, KCNA2, KCNB2, KCNG1, KCNK10, KCNMB2, KCNN2, KCNN3, KCNQ2, KCNS1, KCTD13, KDM6B, KHDRBS2, KHSRP, KIR2DL2, KIR2DL5A, KIR2DS5, KIR3DL2, KLF6, KLF9, KLHL21, KLK1, KLK11, KLKB1, KNG1, KPNA1, KYAT1, L3MBTL1, LBP, LCN1, LDB1, LETM1, LGSN, LHPP, LIM2, LIN7A, LIPE, LMF1, LMO1, LONRF3, LPL, LRP6, LRPAP1, LSM3, LTB4R2, LTK, MACROD1, MAGI2, MAP2K7, MAP3K19, MAPK8, MAPK8IP2, MAPK8IP3, MAPKAPK3, MAPRE3, MAPT, MARK4, MAST2, MAST4, MAT1A, MBD3, MBOAT7, MC2R, MCUR1, MED25, MEF2D, METTL1, MEX3D, MGAT3, MINK1, MISP, MLXIPL, MMP24OS, MMUT, MOSPD3, MPC1, MRM1, MRPL46, MRPL57, MRPS18A, MST1, MTAP, MTHFR, MTX1, MUSK, MXI1, MYBPC3, MYH8, MYL10, MYL11, MYL6, MYO7A, MYO9B, MYOG, MYOZ1, NAB2, NCAPH2, NCOR2, NDOR1, NDUFA3, NDUFB8, NECAB2, NECTIN1, NELL1, NENF, NGF, NHLH1, NHLH2, NIPSNAP1, NNAT, NOAZFP, NOP2, NOS1, NOX1, NPEPL1, NPFFR1, NPRL2, NR0B2, NR1I3, NR4A1, NR4A3, NREP, NRG1, NRL, NSG2, NT5M, NTRK3, NUP88, OCEL1, ODF1, OGA, OGFOD2, OGFR, ONECUT2, OPCML, OPRM1, OR1D2, OSBPL10, P2RX6, PADI3, PAK4, PALM, PBX2, PCDH1, PCDH9, PCDHA10, PCGF1, PCGF2, PCIF1, PCNX2, PDE11A, PDE1B, PDE1C, PDE4A, PDE4D, PDIA2, PDX1, PEAK1, PGLYRP4, PGPEP1, PHYHIP, PIAS2, PITPNC1, PKLR, PKNOX2, PKP1, PLAGL2, PLCH2, PLEKHA6, PMF1, PML, PNLIPRP1, PNMA3, PNPLA2, POLDIP3, POLR2C, PON1, PON3, POU3F1, PPFIA3, PPP1R14D, PPP2R1B, PPP3CC, PPP5C, PRB4, PRKCSH, PRL, PRLR, PROC, PROZ, PRRC2A, PRRG2, PRRX2, PRSS2, PRSS3, PSD4, PSG1, PSG9, PTCRA, PTMS, PTPN1, PTPRD, PVALB, PXMP2, PXMP4, PYY, RAB11FIP3, RAB3A, RAB3IL1, RAB5C, RABEP2, RALYL, RANBP1, RAP2A, RARG, RASGRP2, RBKS, RENBP, RETREG2, RGS6, RGS7, RHEB, RIMS1, RITA1, RLBP1, RND1, RNF208, ROM1, RPA3, RPL18, RPRD2, RPS28, RPS6KA6, RTL10, RXRA, SAMD4B, SARDH, SC5D, SCAMP2, SCAPER, SCGB1D2, SCNN1D, SDC1, SEMA6C, SERPINA4, SERPINA6, SERPINF2, SEZ6L, SF3A2, SFTPB, SFTPC, SFXN1, SGK2, SH3BP1, SHARPIN, SHPK, SIK3, SIRPB1, SIRT2, SIRT4, SLC12A5, SLC12A6, SLC16A7, SLC1A6, SLC26A1, SLC28A1, SLC2A4RG, SLC39A4, SLC43A1, SLC46A3, SLC4A1, SLC6A2, SMAD3, SMCP, SMOX, SNAPC2, SNTA1, SNTB2, SNX27, SOCS7, SOD3, SORD, SOX13, SOX15, SPATA2L, SPHK2, SPIDR, SPN, SPOUT1, SPTBN4, SRC, SSBP3, SST, SSTR2, SSTR4, SSX3, ST20-MTHFS, ST3GAL4, STAB2, STARD8, STIMATE, STK11, STRA6, STUM, SULT2B1, SYNJ2, SYT12, SYT17, SYT2, TACR2, TAF15, TAF6L, TAOK2, TAPT1, TBXA2R, TCF15, TCF3, TEK, TET3, TEX11, TFAP4, TG, TGM4, THEM6, THRA, TIMM10, TIMM8A, TM6SF2, TMEM209, TMEM223, TMEM63A, TMLHE, TNFSF12-TNFSF13, TNK1, TNPO2, TOB2, TOMM40, TP53I11, TPPP, TPPP3, TPSD1, TRAF4, TRIM62, TSC22D4, TSKU, TXN2, TYRP1, TZMP1, U2AF2, UBE2D4, UNC93A, UQCRQ, USP2, VAMP2, VAV2, VCY1B, VRTN, WDTC1, WNT10B, WNT11, XAGE1B, YBX1, ZBTB7A, ZBTB7B, ZC3H7B, ZCCHC14, ZCWPW1, ZFYVE9, ZKSCAN3, ZNF287, ZNF444, ZNF574, ZNF646, ZNF771
Column: DataSheet_1.csv--DN-Down
Caption: First of all, we searched for overlapping differential genes of three diseases ( **sTable 1**)  Click here for additional data file

Genes (418): ABCD3, ACADL, ACP6, ACSS3, ACTG2, ADAM33, ADCY5, ADCY9, ADGRA3, ADH5, ADI1, AEBP2, AFF3, AGTR1, AIMP1, AKTIP, ALDH1B1, ALDH1L1, ALDH3A2, ANGPTL1, ANKH, ANKRD46, ANKRD6, ANO1, ANP32E, AOC3, APBB2, APCDD1, ARHGAP5, ARHGEF9, ARL6, ARMC8, ASB2, ATAD1, ATP1A2, ATP2A2, B3GALNT2, BAG2, BAMBI, BARD1, BEX4, BHMT2, BMPR1A, BRWD1, BTC, C14orf132, C1QTNF7, C3orf70, C8orf34, C8orf88, CAB39L, CALHM5, CALM1, CAMK2N1, CAMSAP2, CAND2, CAP2, CCDC146, CCNB1IP1, CCND1, CDC37L1, CDC73, CENPV, CFL2, CHML, CHMP4C, CLDND1, CLIC4, CNN1, CNTN1, CNTN4, COL14A1, COL18A1, COL4A5, CPE, CPED1, CPNE3, CRTAP, CRY1, CRYAB, CSPG4, CSRP1, CTPS1, DCAF8, DCUN1D4, DIDO1, DIXDC1, DLG1, DMD, DMPK, DNAJB4, DNAJB6, DNAJC21, DOCK5, DSEL, DSTN, DTNA, DYNLT3, EFNA5, EIF1, EIF4E, ELN, ENPP1, ENPP4, EPB41L5, EPM2A, EPPK1, ERBB2, ESD, FABP3, FAM199X, FAM219B, FAT3, FBLIM1, FEM1B, FHL5, FIBIN, FILIP1, FKBP7, FLNC, FREM1, FRK, FYTTD1, GALNT17, GAREM1, GFPT1, GGTA1, GMPR, GNAI1, GPD1L, GPLD1, GRAMD2B, GRSF1, GSTT2, GULP1, H2AZ2, H2BC21, HACD1, HADH, HAPSTR1, HEXIM1, HEY2, HEYL, HINT3, HLF, HOGA1, HSDL2, HSPA4L, HSPB1, HSPB8, IDH3A, IDS, IL11RA, IL17B, INAFM2, INPP5A, IPO5, IPO7, IRAG1, ITGA1, ITGA11, ITGA7, ITGA8, ITGA9, ITGB5, JAZF1, JPH2, KALRN, KANK1, KANSL1L, KCMF1, KCNAB1, KCNK17, KCNMB1, KCTD9, KIAA0232, KIAA1671, KIF1B, KIF1C, KLHL42, LAMTOR3, LARP1B, LGALSL, LGR6, LIMCH1, LMOD1, LONRF2, LRCH2, LTBP1, LTBP4, LYNX1, MAFK, MAN2A1, MAP2, MAP4, MAP9, MED21, METAP1, MFAP3L, MIB1, MN1, MOCS2, MPC2, MPP7, MPPED2, MRAP2, MSI2, MSRB3, MTMR11, MTURN, MTUS2, MXRA7, MYEF2, MYH11, MYLK, MYO18B, MYOCD, N4BP2L2, NADK2, NALCN, NAP1L3, NAP1L5, NAPG, NDE1, NDFIP1, NDRG3, NDUFAF4, NEGR1, NEXN, NFYB, NIPSNAP3B, NPNT, NPR1, NPTX2, NPTXR, NTN1, NUDT4, OCA2, ODC1, OGN, OXCT1, PAFAH1B1, PAK3, PCDHB16, PCDHB4, PCYOX1, PDE4DIP, PDE8B, PDLIM7, PDZD2, PDZD8, PDZRN3, PDZRN4, PEG3, PERP, PFN2, PGAP4, PGM5, PGR, PHACTR1, PID1, PIP4P2, PIP5K1B, PIR, PKD2, PLA2G12A, PLCE1, PLCL1, PLD5, PLN, PLPBP, PLXDC2, PLXNB1, PM20D2, PMEPA1, PNN, POPDC1, PPM1A, PPM1B, PPM1K, PPP1CB, PPP1R12B, PPP1R14A, PPP1R1A, PPP1R2, PPP1R21, PPP2R2B, PREPL, PRKAG2, PRNP, PRUNE2, PSIP1, PSMD12, PTPN11, PTPN21, PTPRG, PXYLP1, PYGB, RAB23, RAB2A, RAB9B, RAMP1, RAP1A, RASSF3, RAVER2, RBM20, REEP1, RERG, RGS17, RGS5, RHBDF1, RHOB, RHOT1, RIMKLB, RNF115, RNF14, RNF180, ROR1, RPRD1A, RRAS2, RWDD1, RYR2, S1PR3, SAMD12, SAP18, SAR1B, SCOC, SDK1, SEC23A, SERAC1, SESTD1, SETMAR, SGCB, SHROOM3, SLAIN2, SLC16A1, SLC16A9, SLC22A17, SLC22A3, SLC25A4, SLC2A12, SLC41A2, SLC9D1, SLK, SLMAP, SMPX, SOCS4, SORBS1, SORT1, SOX6, SPIN4, SPOPL, SRSF3, SSX2IP, ST13, STK17A, STK26, STK32A, SUB1, SUGT1, SUSD5, SVIP, SYNCRIP, SYNE1, SYNM, SYNPO2, TACC2, TAF5L, TAF9B, TAFA5, TARDBP, TAX1BP1, TBX18, TC2N, TCEAL1, TCEAL3, TCEAL7, THRB, THSD4, TIGD7, TIMM23B, TLCD4, TLN2, TMEM106B, TMEM178A, TMEM237, TMEM35A, TMEM38B, TMEM43, TMEM47, TMOD1, TOB1, TOM1L1, TOMM20, TP53INP2, TPH1, TPM2, TRABD2B, TRPC1, TSPAN2, TTLL7, TXNDC16, TXNL1, UGGT2, USP47, VAPB, WASF3, WEE1, WSB1, XK, XPR1, YAP1, ZBTB10, ZEB1, ZNF365, ZNF711, ZNF827, ZNRF3
Column: DataSheet_1.csv--AS-Down
Caption: First of all, we searched for overlapping differential genes of three diseases ( **sTable 1**)  Click here for additional data file

Genes (41): AGFG1, BCR, CASP6, CCT6A, CD1C, CD200, CDKN1B, FHL2, FILIP1L, GPX7, HLA-A, HLA-C, IFNGR1, KPNA2, LAMP3, LBH, LEF1, LTB, MEAF6, MRE11, NR2F2, ORC5, PHACTR2, PLEKHA1, PON2, PPFIBP1, PPIB, PRPF40A, RAB27A, RIPOR2, SETBP1, SMC6, SOX9, SPRED2, STMN1, TGIF1, TMCC1, TRAF5, WTAP, ZDHHC13, ZKSCAN7
Column: DataSheet_1.csv--DR-Down_DN-Up
Caption: First of all, we searched for overlapping differential genes of three diseases ( **sTable 1**)  Click here for additional data file

Genes (30): ABCG1, ARHGEF3, CD72, CD86, CMTM7, COTL1, DAPK1, DSC2, F11R, FGR, FUCA1, GIMAP2, GIMAP8, GRN, HAVCR2, HLA-DOA, IER3, IL32, ITPKB, KLHL6, LSP1, NEURL2, PIK3AP1, PLAU, PRKCH, RAB11FIP1, S100A10, SIGLEC10, TPM3, UCP2
Column: DataSheet_1.csv--DR-Down_AS-Up
Caption: First of all, we searched for overlapping differential genes of three diseases ( **sTable 1**)  Click here for additional data file

Genes (17): ALDH5A1, CBX2, CIITA, DDN, GOLIM4, GPATCH4, HIPK2, ICOSLG, MLX, NAAA, NR2F6, PDK2, PTPRO, SPACA9, TUBB4A, WWOX, ZNF358
Column: DataSheet_1.csv--DR-Down_DN-Down
Caption: First of all, we searched for overlapping differential genes of three diseases ( **sTable 1**)  Click here for additional data file

Genes (17): CKB, DCBLD2, DNAJC18, ENSA, FAM161A, FERMT2, KCNMA1, KCTD10, MAP3K20, NCKAP1, PARM1, SLC38A1, SRI, STK38L, TOX2, TP53BP2, WFS1
Column: DataSheet_1.csv--DR-Down_AS-Down
Caption: First of all, we searched for overlapping differential genes of three diseases ( **sTable 1**)  Click here for additional data file

Genes (188): ACKR1, ACSL5, ADA, ADAM28, AHNAK2, ALOX5, ALOX5AP, ARHGAP25, ARHGDIB, ARL4C, ARPC1B, BLNK, BMP2K, BST2, C1QA, C1QB, C3, C3AR1, C7, CAPG, CARD8, CASP1, CCL19, CCL5, CCR2, CD14, CD163, CD209, CD28, CD36, CD3D, CD48, CD52, CD53, CDC25B, CFB, CFH, CHI3L2, CLEC2B, CLEC7A, COL6A3, CORO1A, CPVL, CSF1R, CSF2RB, CSTA, CSTB, CTSD, CTSS, CX3CR1, CXADR, CXCL12, CXCR4, CYBB, CYP1B1, CYTIP, DOCK2, DRAM1, ERAP1, EVI2A, EVI2B, FABP5, FCER1G, FCGR2A, FCGR2B, FCMR, FKBP11, FYB1, GIMAP4, GMFG, GPNMB, GPR183, GPR65, GPX1, GZMA, GZMK, HCK, HCLS1, HLA-B, HLA-DMA, HLA-DMB, HLA-DPA1, HLA-DQB1, HLA-DRA, HLA-F, HOPX, HTR2B, ICAM1, IFI16, IFNAR2, IGK, IGSF6, IL10RA, IL10RB, IL27RA, IL7, IL7R, INPP5D, IRF1, IRF8, ITGA4, ITGAM, ITGB2, JCHAIN, JPT1, KCTD12, LAPTM5, LCK, LCP2, LILRA2, LOXL2, LPAR6, LPXN, LST1, LUM, LY86, LY96, LYN, MACROH2A1, MAFB, MAPK13, MARCKS, MCUB, MELK, MMP7, MRC1, MS4A4A, MS4A6A, MSR1, NPC2, PCLAF, PECAM1, PLAAT4, PLAC8, PLBD1, PLEK, PLTP, POSTN, POU2AF1, PRKCB, PRR5L, PSMB10, PSMB8, PTGS1, PTPRC, PTPRE, PYCARD, QKI, RAC2, RAP2B, RGS1, RGS10, RNASE1, RNASET2, RRM2, RUNX3, SEL1L3, SELPLG, SERPINB9, SERPINE2, SH2B3, SLA, SLAMF8, SPP1, SRPX, ST14, STAB1, STK10, SYK, TAPBP, TGFBI, THEMIS2, TLR1, TLR2, TLR7, TMSB10, TNC, TNFAIP2, TNFRSF1B, TNFSF10, TRAF3IP3, TYROBP, UGCG, VAV1, VCAM1, VSIG4, VWF, ZNF267
Column: DataSheet_1.csv--DN-Up_AS-Up
Caption: First of all, we searched for overlapping differential genes of three diseases ( **sTable 1**)  Click here for additional data file

Genes (6): NFATC1, PIK3CD, REST, SMARCA4, SUPT20H, YBX3
Column: DataSheet_1.csv--DN-Up_DN-Down
Caption: First of all, we searched for overlapping differential genes of three diseases ( **sTable 1**)  Click here for additional data file

Genes (50): ABCC1, ADAMTSL3, ADARB1, AMIGO2, ATP9A, CALU, CARMIL1, CLCC1, COL21A1, DYNC1LI2, EIF5B, ENAH, EOGT, FBLN5, FGL2, FHL1, GLIPR1, GLS, GPRC5A, HEPH, ITGB1, JAK2, KMT5B, LPAR1, MAP1B, MBNL1, MCAM, MEIS1, MICAL2, MYBL1, NAP1L1, PALLD, PDLIM5, PLCB4, PNMA8A, PPP1R12A, PPP1R9A, RBPMS, RIMS3, SBSPON, SMARCD3, SORBS2, SPARC, SVIL, SYNC, SYT11, TLE1, TPM1, VCL, ZFYVE21
Column: DataSheet_1.csv--DN-Up_AS-Down
Caption: First of all, we searched for overlapping differential genes of three diseases ( **sTable 1**)  Click here for additional data file

Genes (22): ADGRF5, AIF1, CARD10, CD84, CYTH4, EPHB4, G0S2, HLA-DRB4, HNMT, IL1RN, MAN1C1, MTSS1, SCD, SEMA6A, SIGLEC7, SLC39A8, SLCO2B1, SOCS3, TACR1, THY1, TNFSF8, VEGFA
Column: DataSheet_1.csv--AS-Up_DN-Down
Caption: First of all, we searched for overlapping differential genes of three diseases ( **sTable 1**)  Click here for additional data file

Genes (22): ABAT, ACTN2, AMPH, BMPR1B, CAMK2G, CASQ2, CYFIP2, DIP2C, EFHD1, NXPH3, PCDH7, PCYT2, PDK3, PTGER3, RASSF8, RBP4, SCUBE3, SH3BGR, SKP1, SS18, TCEAL2, TNS1
Column: DataSheet_1.csv--DN-Down_AS-Down
Caption: First of all, we searched for overlapping differential genes of three diseases ( **sTable 1**)  Click here for additional data file

Genes (11): BCL2A1, CD74, CKLF, CLEC4A, HLA-DPB1, HLA-DRB1, NCF2, PTGER4, RNASE6, RUBCNL, SAMSN1
Column: DataSheet_1.csv--DR-Down_DN-Up_AS-Up
Caption: First of all, we searched for overlapping differential genes of three diseases ( **sTable 1**)  Click here for additional data file

Genes (154): ABRAXAS1, ANKDD1A, ANKLE1, ANO10, ANO9, ARL16, ARRDC3, ATF4, BIN3, BLZF1, BROX, C21orf58, C2orf69, CAMKK2, CAPN3, CCBE1, CCNL1, CEP19, CHRNA5, CHST12, COA8, COL5A1, COL7A1, CPT1B, CREB1, CRYGS, CSF2RA, CTNND1, CYTH2, DCUN1D2, DDB1, DDX51, DENR, DGKD, DLX1, DMC1, DNHD1, DUSP19, EBLN2, EFEMP2, EID2B, ENPP2, ERAP2, EXO5, FCGR3A, FCRL5, FKBP14, FMC1, GALNT3, GNRH1, GOLGA6B, GOLGA8A, GPX8, GRM8, H3C1, HM13, HOXB7, HOXC4, HYKK, HYPK, ID2, IFNA2, INIP, JHY, KCNH6, LAMP5, LEP, LEPR, LMBR1L, LMOD3, MAGT1, MAMDC4, MAP3K13, MCM8, MCMDC2, MGMT, MIGA1, MMP23B, MSX1, MT1X, MYO3B, MYO5C, N4BP2, NACC2, NBPF11, NF1, NFAT5, NLRP8, NR4A2, NTRK2, OCIAD1, ODAD3, PCDHB9, PGAP1, PHAX, PITRM1, PLA2G2D, PLEKHB2, POGZ, PPA2, PRSS53, PTGR2, QRFPR, RAB12, RAB3IP, RASSF6, RAX2, RGS2, RHBDL2, RNF157, RNF207, SAPCD1, SCG5, SEC31B, SGMS1, SHROOM4, SIK1, SIRAL2, SLC15A2, SLC25A51, SLC35D4, SLC5A3, SLC5A8, SLFN13, SNX29, SPATA13, ST6GAL1, SUGP2, SYNE2, TAF1C, TCAF2, TDRD1, TMEM106A, TMEM17, TMEM50B, TNFSF15, TRIM69, TSLIG3B, UCHL1, UGT2B7, USP32, USP49, XAF1, XRCC2, XTBD1, ZBTB20, ZNF14, ZNF394, ZNF483, ZNF493, ZNF549, ZNF577, ZNF682, ZNF786
Column: DataSheet_1.csv--DR-Up
Caption: First of all, we searched for overlapping differential genes of three diseases ( **sTable 1**)  Click here for additional data file

Genes (6): HPSE, JAML, MCTP1, PRDM1, SULT1A1, TNFRSF21
Column: DataSheet_1.csv--AS-Up_DR-Up
Caption: First of all, we searched for overlapping differential genes of three diseases ( **sTable 1**)  Click here for additional data file

Genes (5): ANKRD36B, CD69, DACT1, GALNT10, ZNF652
Column: DataSheet_1.csv--DN-Up_DR-Up
Caption: First of all, we searched for overlapping differential genes of three diseases ( **sTable 1**)  Click here for additional data file

Genes (6): CCL2, CD44, CDK4, LCP2, RPL3, TYROBP
Column: DataSheet_2.csv--Gene
Caption: Click here for additional data file

Paper: PMC9899888
